Source: Rummagene, which extracts columns of genes from supplementary tables. Genes are given as human symbols even where the study used another organism, and not in the table's order.

Genes (29): AFF1 AGO4 ARHGEF1 CBFA2T2 CCSER2 CLCN5 COL19A1 CREBL2 CSRNP2 CYBB DCX ITGB3 KDM7A MMP16 ONECUT2 PPM1D PURB RDX RFX7 RIT1 SERTAD2 SH3TC2 SLC12A6 SMAD5 TP53INP1 USP31 VGLL3 YOD1 ZNF532
Column: 1742-4690-5-100.nxml--Gene
Caption: target gene predictions are available, like microRNA.org [48], TargetScan [49], mirDB [50] and PicTar [5**1**]  Genes with predicted simultaneous seed matches for miR-21, miR-24, miR-146a and miR-155SH3TC2ITGB3MMP16PURBFAM130A1SMAD5ONECUT2DCXEIF2C4CBFA2T2JHDM1DSLC12A6ZNF532TP53INP1KIAA1128CLCN5FLJ25778CREBL2RFXDC2YOD1VGLL3PPM1DCYBBRP11-93B10.1COL19A1LOC348120AFF1RDXRIT1USP31ARHGEF1SERTAD2

Paper: PMC2628945
